Source: Rummagene, which extracts columns of genes from supplementary tables. Genes are given as human symbols even where the study used another organism, and not in the table's order.

Genes (20): SSRP1 MLH1 H2AX PRPF19 MDC1 MSH2 MSH6 SPTAN1 RAD51 RAD17 RASSF1 BRCA1 SOX4 RBBP8 PLK1 E2F3 CHFR RNF8 PARP1 BUB1
Column: v1.xml-Table_1-TargetGene

Paper: PMC8576067
